Paper: PMC9664187
Gene lists read by software from the paper's tables and supplementary files (Rummagene). Names were converted to human gene symbols, whatever the organism studied; row order is not kept.

Column: Table_2.xlsx-genaration_II_somatic-Hugo_Symbol
Caption: However, no additional POT1 variants were found in any of the tumor samples ( **Supplementary Table 2**)  All somatic variants detected in four second-generation patients diagnosed with cancer  Click here for additional data file
Genes (220): ACTR8, ADAMTS18, ADAMTS4, ADAR, ADGB, ADGRF4, AHCTF1, AHCY, AK7, ALDH1A2, ALDH1B1, ANKFN1, AP3D1, APBB3, ARHGEF10, ARHGEF37, ARMCX4, ATP9A, BCL9L, CASP10, CCDC116, CCNA2, CCR3, CD164, CD3E, CDAN1, CDT1, CFAP46, CLASP1, CLHC1, CLPSL1, CNGB1, COG1, COX5A, COX7B, CPXM2, CR1, CRAMP1, CST9L, DCAF12L1, DDX56, DENND4B, DNAH12, DPH1, DRD3, DSPP, DYNC2H1, EARS2, ECEL1, EGFR, EID3, ELFN1, ELMO2, ELOVL3, ESCO2, EVPL, FAM186A, FAM217B, FAM47C, FAXC, FBXO40, FGD4, FLG2, FLNC, FYB1, FZD10, GAREM2, GPR162, GPR61, GPSM1, GPT, GRAMD1A, GSPT2, GSR, GTF2IRD2, H3-7, HASPIN, HECTD4, HIVEP1, HLTF, HNRNPCL1, HUWE1, HYAL1, IFNGR1, IFT122, IGSF9, IRS2, ITPKB, KCNB1, KIF13B, KIF19, KMT2D, KRAS, KRT1, KRTAP12-2, LAMC1, LAMC3, LDLR, LEMD3, LMF2, LPP, LRRC32, MAGEL2, MAML3, MDC1, MET, MMP10, MMP17, MOCOS, MOV10L1, MRPS16, MTCL2, MTLN, MTREX, MUC16, MUC17, MUC19, MUC3A, MUC5AC, MUCL3, MYH2, MYO15B, MYO9A, MYOM2, MYRFL, NAP1L5, NBEAL2, NEFH, NEU3, NFIC, NKD2, NOTCH4, NTN5, OAS1, OGFR, OR10G9, OR10H3, OR2T2, OR2V1, OR2W3, OR5AC2, OR6K2, OR9A4, OR9I1, P3H1, PBXIP1, PCDHB7, PCLO, PDCD2L, PER3, PFAS, PHETA2, PIGN, PIPOX, PKDREJ, PKN1, PLEC, PPP2R3A, PRG4, PRR23E, PTPN13, PUS10, QRICH2, RASGEF1A, RB1CC1, RBPJL, RFPL1, RHPN2, RIMBP3, RNF6, RPTN, RUBCN, RYR2, SBF1, SCO2, SEC16A, SELENOO, SELPLG, SETBP1, SETX, SHKBP1, SIGIRR, SLC25A2, SLC34A2, SLC35D3, SLC46A2, SLCO6A1, SMARCE1, SNRNP48, SP140L, SPATA22, SPOP, SRCAP, SRRM5, SYNPO, TADA2B, TATDN2, TCHH, TFG, THBS1, THSD7B, TLDC2, TMEM132C, TP53, TRIM24, TRIM58, TRIO, TRIOBP, TSPAN1, TTN, UBXN11, UHRF2, URGCP, USP18, USP7, ZNF217, ZNF419, ZNF606, ZNF608, ZNF668
